Paper: PMC5010898
Source: Rummagene, which extracts columns of genes from supplementary tables. Genes are given as human symbols even where the study used another organism, and not in the table's order.

Column: evw163.nxml--Symbol
Caption: look at common genes identified as differentially expressed in conjunction with changes in physiology. **Table 3**  Differentially Expressed Genes in Active 1 + Active 2 versus Torpor Collection Point with Homolog in Another Hibernating Species Determined from Previous StudiesAASSPFKPID4PDE1APHLDB2S100A1HP
Genes (7): AASS HP ID4 PDE1A PFKP PHLDB2 S100A1
